Paper: PMC7031347 (part 2 of 2)
Source: Rummagene, which extracts columns of genes from supplementary tables. Genes are given as human symbols even where the study used another organism, and not in the table's order.

Column: Table_4.xlsx-miRtarbase-Target_Gene
Caption: ninety three overlapping genes were identified as the targets of miR-20a-5p (Figure 2C and **Table S4**)  List of target genes regulated by miR-20a-5p  Click here for additional data file
Genes (1065): SPTLC2, ZBTB4, FBXO10, FAM241A, FAM89A, UQCRC1, ABCA1, ZNF598, ORMDL3, CSNK1A1, NACC2, ACAP2, EEA1, FBXO21, KLF10, TXK, ADGRE2, CHURC1, ZBTB18, LDHD, LAMC1, YWHAZ, USP10, WDR73, EFCAB11, NPAT, ZNF446, LDHB, MIMS1, FHIP2A, NPNT, REST, TDRD3, MSH3, PRKG1, ZNF7, TENT5C, ORAI1, INSIG1, CNOT6L, FGF7, DDHD1, PPP1R12B, YOD1, PPP6C, TCF7L2, NKIRAS1, PPAN, ERGIC2, BTN3A3, ZNF347, USP3, AGMAT, JAK1, ACTR2, TMEM134, NBL1, CCNB1, SH3BP5, POLR3A, ESR2, A1CF, SGPL1, TOMM20, TLR7, MED18, TBC1D15, PDZD11, ZBTB25, FAF2, FHDC1, ZNF398, ICA1L, TBL1XR1, PTGFRN, AGFG2, PTGER4, BCAS4, MAVS, LEPROT, TSPAN6, VEZF1, BCL2L11, TNFRSF10B, HMBOX1, DCTN5, PHLPP2, BTG2, ECI1, RBM10, TRAF3IP2, DIAPH2, TSKU, POLR3F, TMEM127, PFKP, CTR9, PHYH, STIL, EIF4A2, SAMD9L, C9orf78, CEP170, FZD9, CLIC4, ARHGEF18, RAB3IP, PPARG, PPP3R1, KLF3, SPIB, CAV1, GOLGA2, KCNJ8, SLC25A28, NCAPD2, ITGB1, GRK7, AP3D1, PTPRS, DRAXIN, SEMA4B, TANC1, FOXK1, PKNOX1, SOX4, USP16, GNAS, TPRG1L, QSOX1, ARHGAP1, NUP98, BSCL2, PANK3, ZFYVE9, MYH9, MAGOHB, EIF4H, NETO2, VPS50, PTPRO, ZNF264, DENND11, RPRD2, SERINC1, GTF2H2C, KLHL36, ADSS2, SPOPL, PPP6R3, PTEN, DPY19L4, SSH2, METTL8, TENT4B, SACK1D, TMEM242, PIP4K2A, SANBR, ZNF786, MOSMO, ATP8B2, WAC, MAP2K3, RNF34, BRMS1L, E2F3, SEC23A, ARAP2, TCF4, NR2F6, CRCP, ISY1, KLHL20, MSMO1, DNAJB9, ZBTB37, EFCAB14, ZNF706, KLHL27, YBX1, SHOC2, CIT, DLG5, WWC1, KPNA6, COX6B1, PPP1R3B, PTP4A1, HYCC2, MFN1, DYNC1LI2, GPR157, TGFBR2, ORAI2, RFXAP, RLIM, SLAIN2, TNFAIP1, DCPH1, TNRC6A, MIDN, ATP1B3, RAB5B, BTF3L4, CBX1, SUCO, DNAJB4, OTUD4, CCDC88C, ZBTB5, NUFIP2, CABLES1, ELK4, RGMB, FKBP14, GLO1, RABEP1, PFKFB2, ZNF35, MAP3K12, MT-ATP6, BMP8B, SLC4A7, ZC3H12C, PLRG1, OLAH, NFIB, XIRP2, SLC28A1, SLC6A4, TIPE1, RCCD1, ALDH18A1, PRXL2A, PHF6, TMEM245, PRPF4, CDKN1A, PRKAR1A, FOXRED2, RAB42, MAN2B2, ZNF12, GABBR1, PMAIP1, ZNF385A, REEP5, QRFPR, ZNF174, TLCD3A, MTMR9, TWF1, ZBED1, ZMYM1, GAK, GATA6, MICOS10-NBL1, QKI, RRAGD, OCIAD1, ACOT9, NUDT3, PLXNA1, CTSA, RBM20, CEP72, ZDHHC20, PRNP, STK17B, PHF8, MAPK1, DSTYK, ZNF70, XYLT2, ZNF785, ARL9, EGLN3, PRKD3, YTHDC1, RUNX3, CCSER2, RPL31, SERF2, TRIOBP, ANKRD52, ZNF532, NUP188, TMEM131L, DNAJB13, CCDC30, TSG101, ATXN7L3B, C9orf40, RNF115, REV1, HMG20A, SESN2, CCDC6, CCDC71L, CYBRD1, DNAJC27, EPHA4, MTPAP, STX4, TTC9, ZMAT3, AP1G1, CRISPLD2, CCND1, GTF2H3, PHAF1, WDR89, MAP3K14, CKAP2, ZNF180, ZNF770, ITPKB, CD47, WDR1, POFUT1, CEP104, M6PR, ATG2A, RNGTT, UBFD1, KCNA7, FAHD1, RPL18A, DNAJC28, N4BP1, MAP3K2, RAPGEF4, CCDC125, RPL30, RESF1, PGK1, CRIM1, FBXO3, STX6, BAGE5, PEAK1, RGS5, DUSP18, ACADSB, LAMTOR1, NUP214, DIS3L, FAM117B, MORC1, KATNAL1, CDIPT, RPS6KA5, PAK6, EGR2, FHL3, KRT10, SLC1A5, MECP2, RSRP1, RPRD1A, SLC30A7, CEP57, SLC22A23, KCNMB1, MINK1, AFF1, KIAA0232, ADAR, MELK, KCNB1, SAMD12, BHMT2, MKNK2, TRAPPC14, COX5A, NME6, CEP43, CLIP4, TRIM65, TFAM, GBP3, DNAAF10, PSMD2, ATXN1, C11orf68, ULK1, RPL14, LPGAT1, XTBD1, F3, ICMT, PTPN4, NIN, MED16, C15orf40, NARS1, VPS53, SLC12A6, FAAP24, CHIC1, UNK, DLC1, DTX2, FEM1C, PEA15, SARAF, PRICKLE4, ATP2B1, CDK19, MTRFR, FAXC, SMAD5, RUNDC1, RRN3, LZIC, CCP110, PRR14L, GDF11, SH3GLB1, OSTM1, PKMYT1, E2F2, SELENBP1, MRPS10, FBXO48, ZBTB9, TMX3, RRAS2, DCTN6, HMGB3, VDAC1, FRMD6, ZBTB6, HAS2, WEE1, SMAD4, DHODH, SUSD6, CNOT7, SLC7A11, CNOT4, BTBD2, AGO4, AKTIP, DNAJC10, GPATCH11, TP53, GABPB1, DPP9, GNB5, SPRED1, IQSEC1, CSDE1, TNKS2, APP, CAPN15, MPPE1, CPOX, HBP1, OCRL, GRPEL2, CEP97, PAIP1, WIPF2, ISCA2, KMT5B, RB1CC1, RAB10, GPR137B, SNTB2, SLCO5A1, CDIN1, SESN1, PSD3, NSD2, LUZP2, NAXE, RAP2C, FBXL7, PCMTD1, MORF4L1, C3orf38, UBC, ADAT2, ANKH, TGFBR1, PKD1, HIF1A, RUNX1, DSPP, PPP2R2A, GAB1, KIT, TRIM37, PRKCB, RNASEH1, WASL, MYPN, ZYG11A, CYLD, ZNF780A, CROT, TIMP2, CMTR2, GPAM, CMPK1, SOD2, ZNF514, EPS15L1, MAN1C1, CAVIN1, ZFYVE21, THEM4, MIXL1, ARHGEF7, BMP2, USP28, RFK, LRRC58, CCDC137, COIL, PRRG4, PHTF2, KIF23, SPCS1, UBE2Q2, HAUS8, PURA, RPA2, ASB16, VTI1A, RRM2, TMEM67, LRRD1, TMBIM6, STAT3, ARHGAP42, IKZF5, KLRD1, VPS26A, SLC16A9, SMAD7, PTGIS, SRCAP, PDHB, VPS13C, GPR155, TIMM17A, NRAS, ENTPD7, FICD, PITPNA, ABHD18, ATP6V0E1, TRAPPC10, FMNL2, MCL1, HYPK, CBX5, HOXD11, LYSMD3, MAP7, SP2, ADD1, C14orf119, CRTC3, TMEM97, CERS2, PDPK1, GIGYF1, RAN, F2RL1, SORCS2, OXR1, TUBB, NCOR2, H2BC5, U2SURP, BCL2L2, GNPTAB, UGCG, GTF2IRD2, NUP35, ZNF597, CAMK2N2, PDGFB, ZNF578, TAX1BP1, BACH1, IRAK4, UBR5, ANKRD13C, KLHL15, SLC25A33, MAD1L1, B4GALT2, DNMT1, DEGS1, KCNK6, FBL, SACS, DDX5, LDLR, PARD3, TRIM32, RPF2, PAQR5, DUSP2, MYC, PRIM1, MORF4L2, DNAJB6, SGMS1, MAP3K3, SLK, SAMD8, KIF6, EIF4G2, TRAPPC2, ACSL4, TTPAL, EMC1, WNK3, CAPZA2, EIF5A2, APOH, TPM4, CBX8, GNS, FXYD5, ITGB8, LRP12, ELOC, ARCN1, VCPKMT, SIRPA, GEMIN8, NAGK, RMND1, PDE4C, GATAD1, WDR53, RNF216, GINS4, RFC3, ACVR1B, SLC35F5, RPL17-C18orf32, ARFGEF2, ACOX1, GJA1, E2F5, BNIP2, RB1, NTN4, PCNX2, HIF1AN, TMEM64, TMEM123, PBXIP1, NR2C2, NAP1L1, ELAVL2, TMEM200C, AGO3, RPS10, RBL2, RORA, CPS1, MLXIP, HEXIM1, METTL22, ZNF682, GTF2IRD2B, RFXANK, PNRC1, SLC30A1, XIAP, KDM4D, LGSN, WBP4, NCOA3, DENND5B, ABCG8, SMAD6, CCDC47, SMIM13, HS3ST1, FMNL3, ABHD15, UBOX5, MAPK9, MAPRE3, LYPD6, ZNF331, EXO5, ITGA2, POLR1B, USP32, KLHL28, SNAP47, RAB12, TGOLN2, ARHGAP12, RAB22A, GID4, NIPA1, DCBLD2, PRKACB, FRS2, SAMTOR, IFNAR1, ARID4B, PLEKHO2, LAPTM4A, BBX, SREK1IP1, CEP120, ZNF107, CNKSR3, CASP2, PTGES3, IFNAR2, ACER2, FCHO2, MTF1, KCND3, ZNF426, PRRC2C, SIK1, ZNF665, BCL2, FEM1A, PCNX4, PARD6B, PNPLA4, ZBTB7A, RAB11FIP1, PIP4K2C, AP3S2, PVR, F2RL3, MRPL13, EIF2B2, NEK8, PRRG1, NUDT21, STK11IP, AKAP11, CYB5A, PHC1, ATG2B, RPL17, AKR7A2, TXLNA, YIPF4, C18orf32, ARSJ, FOXQ1, CHD9, PIWIL2, NFAT5, SEMA7A, BLTP2, ZNF280B, MYO1F, FOXC1, THBS1, BRI3BP, CD28, TCEAL1, POGZ, RPS27A, C2orf69, COX19, CRY2, SCAMP5, IER3, RTF2, TADA2B, MFSD2A, LRPAP1, DYRK2, PLEKHM1, MAK16, GOLGA1, MUC17, PGM2L1, RPS27, PTPDC1, RAB30, SERF1B, PURB, RBM12B, TMOD3, RBM41, MANEAL, ZNF354B, CAPRIN2, ZFYVE26, NIBAN1, ZNF652, EPAS1, CENPQ, TET3, CDK16, RACGAP1, PCLAF, BTN3A1, RABGAP1L, UBE2V2, HOOK3, SEC16A, TSR1, KMT2B, MPHOSPH8, TOPORS, TCEA1, ANKS4B, RANGAP1, MIDEAS, ATL3, FOXJ3, POLR3G, MAPKAPK5, ZNF800, RHOC, FOXJ2, TMEM100, PIGO, FBXL5, F2R, DDI2, TM4SF5, WDR37, CHSY1, KPNA2, SKI, CREB1, BLOC1S3, FEZ2, TMEM167A, NABP1, SON, SYNPO2L, P3H4, ZNF681, NUGGC, POFUT3, ATG16L1, NHLRC3, NRIP3, TNFRSF21, KIF26B, CDT1, PCBP2, BKGD, MARCHF6, EMSY, EEIG1, BAMBI, CTSS, GRAMD1A, MYO1D, DNTTIP2, BICD2, MAP3K5, PXK, PPP2R1A, MDM2, ERAP1, DNM1L, CADM2, TMEM9B, BMPR2, EREG, SYNJ2BP, ATG14, RBBP7, C17orf75, ARHGAP35, FBXO31, LY6G5B, RNF19B, ABCA3, CCND2, CCDC198, BTG3, RUFY2, MRS2, CHAF1A, ETV1, KIAA0513, LRIF1, DAPK3, ZNF202, SLC25A46, ENTPD4, BTN3A2, ZNF805, KIF2C, ZNF417, WSB1, REEP3, TNIP3, HSPA8, SLC35F6, FEM1B, INTS3, NRBP1, ANKFY1, RPL21, LLPH, EZH1, MKRN1, C1orf50, CXorf38, POLM, TP53INP1, BZW1, UBE2C, PLAGL2, CCL5, FJX1, SCAMP2, SOCS5, ACBD5, ABL2, ADGRL3, CCL1, RBL1, PLS1, ZNFX1, CLEC12B, ZNF93, SIKE1, DCAF8, KLF6, DORIP1, TMX4, ANKIB1, C6orf120, ITCH, HMGB1, IL17RC, MYLK3, KDM6B, IRF2, E2F1, L2HGDH, TRIP10, VEGFA, FNBP1L, DPYSL2, USP48, UBXN2A, ZNF280C, HECA, HIP1, ANKRD33B, SF3B3, ZNF454, MED17, PPP1R15B, MLLT1, LIMA1, SGTB, ABHD2, CLOCK, LPAR2, CPT1A, AAK1, GBF1, RTN2, ARL1, SENP1, HNRNPR, GPR183, PTPN23, GPRIN3, SQSTM1, ALDH9A1, PLEKHM3, FOXK2, SLC25A44, HAUS2, AGO1, LASP1, PAFAH1B1, SSRP1, MICB, BTBD7, NAA50, SKIL, FLNA, TRIM8, GPN2, ANKRD50, MEF2D, HMGB2, ETF1, SOCS7, KIAA1191, CRK, SMOC1, TPK1, SESN3, EIF2S1, LIMK1, NFKBIB, SUGP1, ANKRD12, GDI2, NFATC2IP, STAC2, SERF1A, TNRC6B, TMEM267, ATAT1, N4BP2L2, MCC, PYGB, PDRG1, CERCAM, ZBTB33, ZRANB1, SALL3, TMEM196, NR3C1, SCD, INPP5F, CFL2, TMEM138, LSM3, ISOC1, H2BC11, GRK3, TXNIP, UEVLD, ARPC2, HSPA4L, MASTL, UXS1, SP4, B2M, SLC5A3, LIAS, CYCS, SRSF2, ABI2, ENPP5, MXI1, TMEM38A, MFSD8, ATAD2, TBC1D17, ASB1, CAMTA1, MYLIP, MTMR3, FYCO1, SSX2IP, DNAL1, POLQ

Column: Table_4.xlsx-overlapping_genes-Unnamed_2
Caption: ninety three overlapping genes were identified as the targets of miR-20a-5p (Figure 2C and **Table S4**)  List of target genes regulated by miR-20a-5p  Click here for additional data file
Genes (393): RB1, REEP3, CEP120, PLXNA1, AGO1, SPOPL, NIN, PPP6C, POLR3G, LIMK1, TMEM100, CRY2, CAMK2N2, NFAT5, TET3, SAMD8, PPP2R2A, PLAGL2, HYCC2, DSTYK, MKNK2, MCL1, FRS2, KLHL28, ZNF385A, DNAJB9, PHTF2, CMTR2, EEA1, NR2C2, PTPN4, CEP170, OCRL, ABCA1, ARID4B, TIMP2, ANKH, DPYSL2, MAP7, MAP3K5, PHLPP2, ZRANB1, DNAJC27, C6orf120, CLOCK, ZNF597, AFF1, PRRG1, STK17B, IQSEC1, TNFRSF21, LDLR, CNOT7, OXR1, GOLGA1, CCL1, CREB1, SOX4, MIMS1, ZNF652, CADM2, TSG101, SKI, PTPDC1, MTMR3, PKD1, SPRED1, PURB, LZIC, EFCAB14, KCNB1, ZBTB4, ARSJ, DDX5, CAPRIN2, TMBIM6, FOXJ3, XIAP, SNTB2, BMPR2, PFKP, GPR137B, ABHD2, NHLRC3, VPS26A, UBXN2A, ELAVL2, CAPN15, SEMA7A, KLHL15, MED17, NAGK, AKAP11, CHD9, NUP35, SQSTM1, ZFYVE26, U2SURP, TMEM167A, ARHGAP1, ZBTB33, TPRG1L, WDR37, RBL2, KLF3, ATG2B, KIF23, E2F1, CERCAM, TOPORS, PURA, C3orf38, DYNC1LI2, CHAF1A, CHIC1, HECA, NACC2, LAPTM4A, MYLIP, EIF4H, DNAL1, ZNF202, KPNA2, STK11IP, CLIP4, NFIB, SESN3, NABP1, ARAP2, CABLES1, AAK1, TGFBR2, SLC16A9, TNKS2, SGTB, DCBLD2, RAB5B, NKIRAS1, WEE1, SLAIN2, FAF2, TBC1D17, ETV1, ANKRD33B, GBF1, BTG2, ATE1, GAB1, TMEM127, ANKRD52, ATL3, HAUS8, MTF1, CFL2, TNFAIP1, RAB10, CDKN1A, SCAMP2, RUFY2, PEAK1, KIAA0513, BBX, BMP2, EEIG1, ZNF805, ATAD2, HAS2, TTPAL, ARHGAP12, EIF4G2, NCOA3, MXI1, UXS1, ZBTB7A, PHAF1, FBXO48, MAP3K12, ORMDL3, FBXL5, DENND11, M6PR, SMAD7, RB1CC1, LASP1, UNK, REST, PARD6B, KLHL20, TLE4, CCND1, ATG14, HSPA8, TNRC6B, DDHD1, STAT3, ARHGAP35, HBP1, STX6, SMAD5, NRBP1, PPP1R3B, BRMS1L, LRIG1, PXK, CEP97, FBXO31, RACGAP1, ZNF280B, KIF26B, ITCH, MAP3K2, AGFG2, CMPK1, PPP1R15B, FCHO2, SLC5A3, PTGFRN, APP, BNIP2, KATNAL1, BTG3, KLHL36, ARHGEF18, SMAD6, PLS1, PAFAH1B1, MIDN, TCF4, ATG16L1, PITPNA, MINK1, TANC1, WNK3, RPS6KA5, ZBTB18, TRAPPC10, ABL2, ELK4, PCMTD1, ARL1, AKTIP, TP53INP1, NTN4, SHOC2, SEMA4B, SCAMP5, TRAPPC14, RRAGD, RAP2C, ANKIB1, UBR5, ZBTB6, PGM2L1, CENPQ, SIRPA, SESN2, KMT2B, NRIP3, NIBAN1, GID4, RBL1, CCND2, FEM1B, TXLNA, FAM117B, UBE2Q2, SUCO, TMX3, FRMD6, DENND5B, RABEP1, SLC22A23, MAPK1, ITPKB, KLF10, GNB5, E2F3, RUNX3, LIMA1, PLEKHM1, AP3D1, RAB12, SALL3, FYCO1, TSKU, E2F5, FBXO21, PIP4K2A, F3, EIF5A2, RGMB, RAB30, MCC, GNS, CNOT6L, FOXK2, MAP3K3, FMNL3, RHOC, LYPD6, DUSP2, NUFIP2, HIF1A, GDF11, CCSER2, OTUD4, ANKRD50, TRIM37, C2orf69, ZNFX1, TMEM123, RLIM, FJX1, SIK1, NBL1, ACSL4, FOXJ2, TADA2B, EGLN3, PPP6R3, BTBD7, ZNF532, GIGYF1, ZFYVE9, GJA1, SLC30A7, RORA, EGR2, BCL2L11, ULK1, ATXN1, BAMBI, JAK1, FEM1C, CYBRD1, SMOC1, E2F2, TWF1, RAB22A, TRIM8, NPAT, HMBOX1, ZC3H12C, TBC1D15, CIT, ACBD5, MYO1D, RAPGEF4, USP28, RAB11FIP1, PPP3R1, EPHA4, POLQ, FNBP1L, PANK3, PRR14L, SSX2IP, SH3BP5, PKNOX1, LPGAT1, MASTL, PRRG4, ENTPD4, EZH1, PHF6, UEVLD, NETO2, OSTM1, RRM2, DORIP1, CRK, YOD1, ANKRD13C, VPS13C, USP32, RBBP7, ENPP5, MECP2, TXNIP, EREG, MAPRE3, ANKFY1, CRIM1, ZNF800, CTSA, SACS, HMGB3, ITGB8, TMEM64, VEGFA, SAMD12, HOOK3, TRIP10
